Gene lists read by software from the paper's tables and supplementary files (Rummagene). Names were converted to human gene symbols, whatever the organism studied; row order is not kept.

Genes (6): TMEM174 MSTN SUCNR1 ACVR1C SCG2 SLC15A1
Column: main.nxml-Table_1-Gene; main.nxml-Table_5-Gene

Paper: PMC11231655
